Paper: PMC8748648
Gene lists read by software from the paper's tables and supplementary files (Rummagene). Names were converted to human gene symbols, whatever the organism studied; row order is not kept.

Column: 41531_2021_Article_273.nxml--Gene_symbol
Caption: parkinsonism or “associated” with its manifestation, were described30–32. These variants are listed in Table **1**  Genes and cytogenetic locations in hereditary forms of Parkinson’s disease their clinical phenotypes and neuropathological findingsSNCAParkinUnknownUCHL1PINK1DJ1LRRK2ATP13A2GIGYF2HTRA2PLA2G6FBX07VPS35EIF4G1DNAJC6SYNJ1TMEM230CHCHD2VPS13CPSAP
Genes (18): ATP13A2, CHCHD2, DNAJC13, EIF4G1, FBXO7, GIGYF2, HTRA2, LRRK2, PARK7, PINK1, PLA2G6, PRKN, PSAP, SNCA, SYNJ1, UCHL1, VPS13C, VPS35

Column: 41531_2021_Article_273.nxml--Gene_name
Genes (18): ATP13A2, CHCHD2, DNAJC6, EIF4G1, FBXO7, GIGYF2, HTRA2, LRRK2, PARK7, PINK1, PLA2G6, PSAP, SNCA, SYNJ1, TMEM230, UCHL1, VPS13C, VPS35
